Paper: PMC8060577
Source: Rummagene, which extracts columns of genes from supplementary tables. Genes are given as human symbols even where the study used another organism, and not in the table's order.

Column: fgene-12-639030.nxml--Gene
Caption: in the coding regions of nine genes, among which 12 induced amino acid alterations (**Table 3**)  The SNPs in candidate genes related to tail fat metabolismACACAPPCK1ABCA1SLC27A2CPT1AFBP2FADS2PLIN1
Genes (7): ABCA1, ACACA, CPT1A, FADS2, FBP2, PLIN1, SLC27A2

Column: fgene-12-639030.nxml--Gene_SNP
Caption: in the coding regions of nine genes, among which 12 induced amino acid alterations (**Table 3**)  The SNPs in candidate genes related to tail fat metabolismACACAPPCK1ABCA1SLC27A2CPT1AFBP2FADS2PLIN1
Genes (6): ABCA1, CPT1A, FADS2, FBP2, PLIN1, SLC27A2
